Paper: PMC5472280
Source: Rummagene, which extracts columns of genes from supplementary tables. Genes are given as human symbols even where the study used another organism, and not in the table's order.

Column: pone.0179065.s001.xls-CYT-SYMBOL
Caption: and 616 out of 687 (89,7%) (extracellular fraction) proteins being considered for further analysis (**S1 Table**)  Expression data of proteomics experiments (mean normalized counts per million).Summarized and normalized protein spectra counts in cpm, grouped by treatment and protein.(XLS)  Click here for additional data file
Genes (1618): PLPBP, NAXE, MAPKAPK5, PSMA4, RTCB, HNRNPAB, RAB1B, EIF3H, H6PD, TMED9, ANP32E, NAPB, RPL11, CARS2, SNCA, ENO3, SRP14, STIP1, GNG5, RPS19, H2BC3, SNX3, CZIB, NUDT16, SNRPD3, ARPC1A, ISYNA1, PITPNA, HNRNPH1, SULT1E1, HIP1R, COPS4, STK25, S100A6, ECHS1, ATP5F1E, GLRX3, HNRNPDL, CAPNS1, ECPAS, GBP1, CCDC124, IKBIP, HEXA, MAP1B, ALDH16A1, DTYMK, SERPINB2, LSM3, CS, CDKN2A, EIF4E, RRAS2, HSD17B12, TWF2, RPL31, PRDX2, CLASP1, GFPT1, GLO1, PXN, HADH, MICOS13, STMN1, ATP5F1D, HSP90B1, HMGB2, DNPH1, ATXN10, MAGOH, CSRP1, CYB5R2, ARL2, GPD2, YWHAE, CNN3, NSDHL, RPL35, MRPS23, HSPG2, SLC25A24, GMPS, DDX3X, GSDME, LMNA, PSMB2, EIF4G1, DNAJC9, TOMM22, UBE2K, SURF4, RPS29, DTD1, RALA, NDUFAF4, VPS35, GGCT, SGSH, SULT1B1, CAND1, MAP4, NPC2, HNRNPA2B1, ANXA6, COPS8, TOLLIP, VCP, IARS2, GCLM, FKBP2, WFDC5, HMGB1, SFN, CRK, MED15, CDC37, ADA, ITGB1, PSMD14, GIMAP4, TOMM70, ARL3, KPNA6, RPL13, MAP2K2, P3H1, CTSA, PLOD1, MYL9, NDUFA11, SDF2L1, XRCC5, IFT25, SRP9, LSM6, FKBP1A, PARP4, PFDN2, OCIAD2, ECH1, WARS1, FUBP3, RAB2A, PSMA6, FKBP7, PSME3, GIMAP1, MRPL17, SERPINE1, DPM3, BAX, PTPA, RPL36A, NIT2, OSTF1, CDV3, ZYX, ARPC5L, TUBA1A, NUDT5, EIF3J, KHSRP, ANXA1, THBS1, MRPS25, FHL2, PHB1, COX5A, EIF2S3, MAPK3, GOLPH3, FABP3, PMPCB, PCBP1, HSP90AA1, DCTN1, OPTN, RBP1, RO60, DNAJB11, OXCT1, CCT3, CCT2, HPCAL1, PPT1, NCEH1, SNAP23, TUBB3, BLOC1S6, TUBB4A, SNX6, TRAPPC2L, PGAM1, PFDN5, SDHA, PRKAR2A, MTCH2, KPNB1, RPS20, PSMC6, ADAM30, SBDS, MRPL13, ALDH1L1, SET, AFP, PSMA2, TXN, RPLP0, EIF1AX, TMOD3, CTSC, NIBAN2, PCBP3, SDHB, DPYSL2, PTGES3, LONP1, PPP3R1, EZR, SOD2, VCL, EIF5, NXN, STAT1, COX6C, FERMT2, PSAT1, RAB3A, PAM16, PEF1, ACTN1, GLUD1, TPD52L2, EIF2S1, LAMP1, IPO7, PPIB, EIF5A, IGF2BP2, PCBD1, RPL23A, BDH2, UCHL3, EEF1A2, PPM1F, CCN2, WASHC3, IMPA1, DHFR, PPM1G, EIF4A1, SLC25A1, SCOC, LPP, DBI, ARCN1, USP14, DDT, EIF3E, HSPB1, ARF3, TYMS, BACC1, MRPS26, LAMB1, PAFAH1B1, PIP, TSN, RPL24, COTL1, UBE2O, AHCY, RAB35, NDUFA2, PAK2, KPNA4, NAPA, LSM2, PIN4, RAB11B, HSPA6, GNPDA2, FTH1, BCAT1, RRAS, GBE1, BPGM, MYH10, ALDH9A1, MRPS10, PFDN4, PTBP1, ABCE1, RPL7A, ALDH1B1, ETF1, DYNLT1, MRPL49, RAB7A, PSAP, TUBA1B, HMOX2, HNRNPD, ECE1, ACAT1, FHL1, UBA52, QDPR, PSMD5, TMEM109, SUCLG1, KTN1, SNX4, TFG, SELENOF, SERPINH1, LAMA4, POLDIP2, EEA1, FABP5, S100A9, MDK, KATNAL2, H2AC1, DDX39B, MMP14, CTNNA1, CTNNB1, HNRNPF, PGM1, GUK1, SNAP29, SELENON, RRAGA, COMMD4, PPID, GSTM3, NUDT4, HGS, VAMP5, CYC1, PSMD1, ACOT9, ARL2BP, EPB41L3, SKP1, CD44, DYNC1LI1, CCT6A, TUBB8, KPNA2, NAGK, BCAT2, OVCA2, TXNDC5, PGLS, RPS25, MRPS21, MYL3, GMPPB, PSMB6, ATP5ME, PFN2, HSD17B10, PABPC1, H2AZ2, CHMP6, PRKAR2B, AIMP1, MVP, NT5C, GNB4, MDH1, GAK, ILF2, IDH1, UGGT1, DUSP3, RPS12, SH3BGRL, TARDBP, MYO6, ACTBL2, CRTAP, TAPBP, FH, ACBD3, ARL8B, SNRPD2, ACSF3, TIMM50, ENOPH1, RAB3D, P4HA2, CPNE3, CYB5R3, HIBCH, GPX1, PGRMC1, COX5B, KIF5A, AKR1A1, DBN1, RPLP1, TKFC, AAMDC, EHD3, NUDT3, LIMS1, ALDH1A1, UROD, CORO1C, HDLBP, ARF5, MRPL4, RPS27, COX7A2, MX1, ARHGAP1, LRRC59, TUBB2B, GAA, PON2, FLNA, RPS27A, RHOB, CHP1, KLC1, COPB2, GBA1, VIM, HTRA2, UBE2I, PTRH2, HSPE1, NARS1, RAB1A, EIF4H, SYNJ2BP, ECI2, VPS4B, CLIC5, RMDN1, CAV1, SNRPF, SLC25A3, VAMP2, NDUFS8, PPP2R1A, KARS1, CTTNBP2NL, CISD2, RPE, RUVBL1, IFITM3, PSMB7, TIMM13, PCNA, DHRS1, PRDX4, TAGLN, CSTB, AKR1B1, VDAC2, RAB13, RUFY1, TUBA4A, EIF4B, RPL5, PFKM, HHIP, MRPS34, ILKAP, S100A16, ACO1, SHMT2, COPS6, INPP1, CCT5, CBR1, RPN1, RAB10, GART, FBLIM1, SLIRP, GMPR, RPS14, CD9, ERP44, PMM2, LRSAM1, TMED2, TPP1, PPP2CA, UGP2, SPTAN1, MAP1A, AKR7A2, CNPY2, IFT20, SLC25A6, CACYBP, TALDO1, LDHA, CRYZ, PSMC2, LYRM7, ATP5PB, NES, TUBB4B, CALU, NDUFA5, SEC24D, POFUT1, PDXK, NDUFA13, PRDX5, UBA7, PSMC1, RRM1, IDH2, PTMA, TMED10, PMPCA, BAG2, UBL5, ELOB, GLRX, MTHFD1L, PRPS1, MRPS16, SNRPD1, KGD4, RHOC, HARS1, EPRS1, CNOT12, ALDH18A1, RPL12, SUGT1, LTBP1, ADAM15, HIKESHI, HADHA, PAXX, GLIPR2, RPL17, HNRNPH2, FBXO6, CNBP, COA3, DYNC1H1, DAG1, CTNNA2, AP1B1, HDGF, FKBP4, S100A11, CUTA, PLS3, EEF1A1, DYNC1I2, HLA-B, MIF, PPP2R2A, DPM1, CLIC1, XRCC6, MOB1B, GALK1, FKBP3, DPP3, PSMD7, RDH13, YWHAH, IARS1, RPL37A, GGACT, LASP1, SEC24C, PARVA, SEPTIN9, POTEE, EHD2, TOMM34, ATP6V1G1, YWHAQ, TUBB, EEF1B2, PGM2L1, TPM2, PPP2R1B, MTPN, MYL6, TIMM9, TIGAR, PTP4A2, GDI1, RPRD1B, RPL22, RAD23B, CARHSP1, ATOX1, CLIC4, MSN, DYNLRB1, RABEP2, GSDMD, RCN3, AHNAK, MDH2, PDHB, FKBP10, EEF1G, ANXA3, ACP1, PSMB5, MRPL55, DCTN3, KCTD12, PDCD10, TMSB4X, KCTD8, SERPINB6, PSMD13, NUDT1, CTNND1, UGT2B11, PPIC, MRPL21, NDUFB1, ALDOC, ALDOA, SUCLA2, TARS1, ICAM2, PAFAH1B2, HNRNPU, MAPRE1, COPZ1, SRM, PPA2, PHGDH, ITPA, TAGLN2, PCK2, DCHS1, RPL28, GRPEL1, EHD4, MRPL14, RAB33B, CLIP1, CKAP4, UFM1, MAN2B1, APEX1, CYFIP1, PFKP, CNP, PSME1, BANF1, TIPE3, TNFAIP2, CD109, ACOT13, ATIC, GNA11, G3BP1, CIAPIN1, PDLIM1, ERAP1, RPS6, MRPS28, NAP1L4, PAPSS2, CHMP7, NTPCR, ESYT1, STARD4, ANXA2, RAB5A, SDCBP, PAICS, ATP5MG, GALE, RPL30, CXCL1, PCBP2, SYNCRIP, RPL3L, HNF1A, SERPINB1, MRI1, CTSZ, HNRNPK, CBR3, NANS, CRIP2, RPL4, CDH13, RPS8, GRN, ST13, FLNC, OGFR, ACAT2, TOMM40, SAR1A, ISG15, GRHPR, MRPL23, MRPL51, ACTR1B, NUDC, CAPN1, CCT8, MRPL22, TGFB1I1, RPS4Y1, APMAP, NDUFAB1, AGFG1, EIF4A3, CXCL2, MRPL48, PSMC4, PRCP, AK2, PNP, CTPS1, RPS2, ACADVL, ADSS2, RPLP2, STOM, FNTA, GFUS, SPR, CD99, FXR1, RPL36, AK3, MT2A, HNRNPR, RPS28, ARL6IP5, SNRPE, GAPDH, ANP32B, TPM4, DUSP23, ATP5MK, ATP1A1, PRKAR1A, PPIA, PGAM2, PRXL2B, ACAA2, DCTN2, MRPL58, SPARC, ARPC3, RPS3, NIPSNAP1, SNRPG, PDIA6, PSMB9, SH3BGRL2, AARS1, CUL4B, OLA1, RAB5C, HSDL2, NPM1, TNPO1, LDHB, RPS7, RPS9, MSRB3, SSR1, CTSD, DIABLO, FUS, RPS15A, HSPA1L, NUDT16L1, SEC22B, PRMT1, PSMB3, VPS25, UAP1, VPS29, APOL2, TNPO2, GNAI2, SRP54, ATP5PD, ESD, RPS16, PA2G4, DNAJC17, MGST1, NUDCD1, TRMT112, ABHD10, RAB14, COMMD1, RPL10, MRPL1, TKT, NAMPT, CPD, WDR1, CDK4, COPE, CAVIN1, PHB2, ITGA2, CCT4, TUBB6, IGF2BP3, DYNLL1, MRPL11, SEC31A, MMS19, CYB5A, CALD1, HSPA9, UBA1, HINT1, STAB1, RPS15, TRIP10, RASIP1, HINT2, TOR1A, RCN1, MCCC2, VWF, PYCARD, TOMM20, LXN, PDIA3, TPI1, HSPD1, OSGEP, NDUFS6, MAP1S, ADRM1, PPP2CB, PSMB1, COX6B1, STMN2, EDF1, SAMHD1, DCTD, RDX, GNPNAT1, DPP7, BCAP31, SHC1, AHNAK2, UQCRQ, RPL8, OTUB1, VPS28, MAPK1, LETM1, DPY30, UCHL5, RPS11, TSNAX, MAT2B, HNRNPM, DNAJA2, PIN1, COXFA4L3, CCT7, EHD1, UBE2D2, SLC25A12, VDAC3, ATP5F1C, RIC8A, PSMD12, RARS1, NUCB1, UQCRC1, RAB2B, PGM3, EFHD1, NUCLEOLIN, SAE1, EEF1D, PLP2, TAX1BP3, NSFL1C, ITGA5, YBX1, PDCD5, UBE2N, SDF4, IKBKB, MAPK14, EIF1, NAPRT, YWHAZ, ADSL, SERPINB8, GNG12, CFL2, UBA3, ARHGDIA, MRPL3, MPST, ADPGK, BGN, COXFA4, SLC25A4, ETHE1, PTGR1, DYNLRB2, PDCD6IP, GLRX5, MANF, ATP5MF, CRKL, MEGF8, S100A13, NFU1, CAPZA1, SSBP1, EIF3I, MRPL28, GOT1, PSMD10, RPL27, UNC45A, TLN1, ATP5F1A, JUP, EIF4G2, SEC14L2, PPIL1, LSM1, TXNDC17, SKIC8, NEK2, USP5, MYDGF, GNAI1, LAMTOR3, STK24, ACLY, COMMD2, EIF3K, STRAP, CXCL6, ACTN4, NRBP1, RTRAF, SGTA, ICAM1, PSMB10, PGK1, RBM8A, SFXN3, CALR, RAB8A, NUBP2, BRK1, TGM2, PDLIM2, PIR, MGST3, CNOT9, RACK1, RPL10A, MRPL41, CPPED1, HSPA8, SUMF2, NPEPPS, IQGAP1, SUB1, NDUFS1, OCIAD1, RPS27L, RAP1A, NDUFA8, RPL23, SNAPIN, PCMT1, SCRN1, HSP90AB1, ELOC, LSM4, UQCRFS1, LGALS3, RPL9, DNM1L, MRPL44, SNX2, RPS3A, RTN4, SLK, HNRNPC, HEBP1, H2BC5, UBA6, GSTK1, SERPINI2, UQCRC2, TUBA3E, PPA1, RAB5B, SWAP70, NIT1, COPG1, MAP2K1, ILK, TXNL1, RPL13A, EIF3A, PEA15, COL1A1, DISP2, SRI, ARPC1B, MRPS7, RAB8B, ATP6V1B2, MOB1A, SCP2, LMAN2, GNAQ, ATP5F1B, CFL1, RAN, OXSR1, CAST, ARF1, CIAO2B, TMEM126A, EFEMP1, RAB6A, NQO1, LAMTOR1, BPNT1, ENG, ECI1, PAPSS1, MCTS1, PDLIM5, HSPH1, CLEC16A, PSMD8, CD276, HK1, UBE2D1, IFIT1, LPCAT2, RPL38, PDCD6, ADI1, MEMO1, APEH, PSMD4, UBE2V2, PDE6D, PSMA1, BTF3, MMRN1, PPIH, SEC23A, HSD17B4, NDUFS3, DIAPH1, GFM1, GSTO1, STOML2, HEXB, RANBP1, CYB5B, HMBS, PSMD2, AK1, APRT, EIF4A2, SSR4, PSMA7, BLOC1S1, DDX19A, RRBP1, RPS4X, COX4I1, VCAM1, NDUFB4, GNAS, PFAS, H2AC7, GGT5, PSMB4, ARFIP2, PTX3, RPL18, TIMCC, PSMB8, HMGCL, ACADS, IGF2BP1, IDH3A, RAB11A, GPI, CAVIN2, PRXL2A, LGALS1, PICALM, CST3, CASP6, ENO1, ALDH7A1, SOD1, PSMA5, PLBD2, MCM3, TPRKB, S100A10, UCK2, KIF5B, RPL14, BSG, BLMH, CCS, GMPPA, ADIRF, MESD, EIF3B, APOC3, NDUFA10, PITPNB, CAPN2, FLNB, ARPC5, MGLL, GGH, ETFB, DNMBP, UBA2, COPG2, XYLB, RANBP6, SRP19, CXCL8, ABHD14B, TUBB1, C12orf57, NDUFA6, RAB27A, FCN3, OGDH, PPP1CA, NNMT, FKBP11, SPRYD4, MTAP, BAG6, SND1, SAR1B, CD59, IMPDH2, TTYH3, ATP6V1E1, NKIRAS2, CNDP2, SH3BGRL3, FABP4, CNPY4, CLIC2, RRM2, PSMF1, RPS21, EIF3F, RANGAP1, RPL7, ABHD11, HADHB, CAPRIN1, CTSS, COPA, SERPINB9, UAP1L1, RFK, MARCKS, GNB1, MTHFR, ENO2, BLVRA, ACTR3, DDAH2, NAP1L1, BZW1, TBCB, RCC1, CTTN, NUDT2, SNCG, RAC1, DDAH1, FADD, PTRHD1, AHSA1, RPL26, COMMD3, NDUFB10, PCDH1, ACE, ACOT7, SRXN1, RPS10, COL8A1, ATP6V1A, ELAVL1, NDUFV2, WASF1, XPNPEP1, CUL1, TRAP1, GDI2, MAT2A, FAF2, PFDN6, CASP3, PMVK, TUFM, CAP1, PPP1R7, LYPLA2, ANPEP, ANXA5, NIPSNAP3A, G6PD, LAMP2, PSMD11, DPYSL3, RHOG, IPO9, PFN1, RPN2, IPO4, PKM, DARS1, MAPRE2, IDI1, CHMP4B, RAC2, FN1, HSPA4, TOM1, LDHAL6B, PITRM1, RPL35A, CAT, FDXR, COMMD9, NAA10, ATP5PO, TST, NIPSNAP2, ARF6, DYSF, HPRT1, CACNA2D2, PSMD3, HPCA, BLVRB, ISG20, RPS18, BIN1, GPX4, ACTR1A, COPS7A, PLOD2, ISOC1, SPTBN1, ISOC2, HYOU1, CAPZA2, UBE2H, POGLUT3, ADK, PSMD9, IMPDH1, DDB1, ME3, FTL, ETFA, CASP1, RPL34, ACTB, TUSC2, RPL21, KRAS, UGDH, GNA12, CYCS, MYOF, NDUFS7, DCXR, INA, RPS24, PEPD, AIP, NEDD8, RUVBL2, UQCRB, RPS23, NUTF2, TXNRD1, MDP1, CTSB, HAGH, GRB2, SEPTIN7, PPP1CB, ENSA, RAP1B, INF2, COL8A2, PSPH, ANXA7, PRKCSH, RPL29, HIBADH, RPL19, MYH14, SUCLG2, CTSL, ANP32A, RPL18A, CMPK1, YWHAG, PGPEP1, RPL15, C1QBP, DSTN, ME2, STX12, RSU1, VARS1, PTGES2, PYGB, DLAT, PPM1A, RIDA, PRKCA, CCN1, CLTCL1, ANXA4, MYH9, PYCR1, LRPPRC, TWF1, RPS13, IPO5, ALCAM, SH3GLB1, PSMC3, VAT1, HMGB3, DLST, NACA, GSN, MMP1, GBP2, ANXA11, P4HB, ITGA6, PSME2, PLIN3, RPL6, GNB2, ITGAV, SNX12, TOM1L2, TTC9C, EIF3M, TBCA, APOO, TRAPPC3, YARS1, DLD, RALB, MRPL10, TP53I3, RNPEP, OAT, ERP29, MACF1, ACTR2, EEF1E1, QKI, UBQLN1, GLOD4, CRLF3, HCLS1, SEC13, PEBP1, MYO1C, CLTC, NDUFS5, CSE1L, FDPS, CORO7, CSPP1, NDRG1, EIF2AK2, CLU, RAB15, CANX, PRDX3, DDOST, GANAB, MRPL18, PREP, MRPL27, TPM3, GBP3, ESAM, CLPP, PPP1R14B, MRPL12, PDIA4, PRDX1, CPNE1, CDK1, MRPL50, PGD, RHOA, ARPC2, ATP5PF, ARL1, SMS, TPT1, RAB21, PROCR, CDC42, UFD1, FAM114A1, STAT3, NECAP2, SUOX, RAB18, PAFAH1B3, LAP3, GSPT2, P4HA1, GLS, EIF4G3, PSMC5, RPL27A, MRPS14, DYNC1LI2, UBE2L3, TUBB2A, ACTG1, BID, RPS17, RPL3, YWHAB, MRPL47, TXNDC12, VAMP3, UFC1, RAP1GDS1, MYL12A, SLC25A5, NDUFA7, GNPDA1, EEF2, EIF6, PSMA3, ACTN2, B2M, FAH, MCAM, GSTM2, SEC24A, ERO1A, RPSA, ARHGDIB, NT5E, MIX23, FKBP5, CHCHD1, PRRC1, SFXN1, FIS1, EIF3C, NME1, HSPA5, NUCB2, PGM2, ARF4, CDHR5, PECAM1, MTHFD1, MRPL53, ACTA1, HMGN3, ME1, RBM3, PABPC4, SH3GL2, PRDX6, DNAJC3, HNRNPA1, SCPEP1, LAMTOR5, VBP1, IGFBP7, CSNK2A1, FSCN1, TSTD1, MCM7, LIMA1, AP2B1, ACO2, LAMC1, GRSF1, PNPO, UCHL1, ACAA1, GSS, UBE2L6, UBXN1, PHPT1, NAGA, REXO2, DUT, GET3, BASP1, AKAP12, NSF, NAA50, SERBP1, RAP2C, DYNLL2, GLB1, PLA2G4F, HMGA1, GNS, TCP1, GSPT1, HLA-A, CARS1, ALDH2, PGAM4, LTA4H, TIMP2, ERAP2, GSTP1, DDX39A, NFKB2, PCCB, COMT, SEPTIN11, CAPZB, UBE2M, LYPLA1, AKAP4, RAP2B, DAZAP1, TIMP1, ALDH1A3, FARSA, ATL3, SRP72, CSNK2B, MYCBP, NUDCD2, TPM1, RPS5, PUDP, GOT2, TUBA1C, NOS2, RPL32, FASN, NRAS, CAPG, CDH5, MRPL43, ATP5IF1, RNH1, HYPK, CSDE1, IFITM1, TMSB10, MARCKSL1, FAHD1, ACYP1, GABARAP, LRP5, COPB1, SQOR, HEBP2, GSR, VDAC1, FKBP14, CNN2, LAMTOR2, IVD, CAD, PARK7, ARPC4

Column: pone.0179065.s001.xls-NUC-SYMBOL
Genes (784): RPL37A, HNRNPCL1, PSME3, CSRP1, RPL19, RPS3, H1-1, NUP54, NOL6, NIPSNAP3A, RPL8, CPSF6, HTATSF1, GLYR1, SNRNP70, SUPT16H, SMC1A, ENY2, PRDX5, KHDRBS1, OASL, HSPB1, NR2F1, TOR1AIP1, TUBB4B, TRIP12, MED10, INA, RPL10A, SNRPA1, NOLC1, RPL6, INTS9, RTCA, NUP155, HNRNPA2B1, PPP1CA, EGLN1, TUBB6, RPL23A, YWHAZ, H2BC3, POLDIP3, PSMB7, THRAP3, MTA2, MED21, TUBA1A, TCP1, PAWR, CPSF7, MRPL10, HNRNPM, MED15, RPS10, CETN2, PPP1CB, PARP14, DTD1, MACROH2A1, SEC13, NUP160, ANXA2, RPS8, EZR, PRKRA, TOP1, CLK3, EIF4A3, UPF1, EXOSC5, LYAR, TUBB4A, PSMA7, RPS9, GIMAP8, TUBG1, ATP5MF, NCBP1, H1-10, FHL2, OAS1, EDF1, CYC1, DYNLL1, SUB1, DAPK3, PSPC1, EMC2, PSMB1, CUL4B, PRPF31, RECQL, POLR2H, THYN1, PPIA, UQCRC2, SNRPB, DDX5, NOP56, SH3BGRL3, CBX5, SMARCC2, CCT4, TMEM109, RBM15, HMGA1, ACIN1, MAP1S, CNP, PSMD1, LDHA, SRP14, DPY30, SLC25A4, SSB, RPL23, CAND1, RPS19, SP100, NDUFA9, MTOR, PIN4, GID8, ACTG1, DDX17, BANF1, TXN, DDX3Y, ACOX1, NUCLEOLIN, SSRP1, SWAP70, RAB8A, PHB2, MVB12A, LUC7L2, SHMT2, LRRC59, CLIC4, VDAC3, PRKDC, HNRNPF, DDX39A, PRPF40A, EIF2S1, NMNAT1, THOC7, SFN, DPM1, MRE11, COMMD3, RUVBL2, SPECC1, LARS1, VDAC2, RPS13, PARP1, RPS11, NPM3, HNRNPUL2, SMARCC1, MX1, PSMD4, H2AC7, RPL15, EMG1, YARS1, QKI, TSLIG3B, DYNLL2, CAD, SNRPF, S100A6, RPS2, DNAJA1, TUBA1C, PFKP, RPL21, KPNA6, HNRNPR, ALYREF, SMC2, SKIC2, SNRPC, RBM3, USP39, ELAVL1, HSPA5, S100A16, PPP2R1A, SNU13, CHCHD3, PURA, HNRNPLL, ATP5F1A, RTCB, APOBEC3C, DDX1, RPL7L1, PPP1R10, POLR2C, HMGB2, SRP72, PSME1, EXOSC1, EXOSC9, EIF6, RPS25, MOB1B, SNAPIN, SFPQ, INTS3, AIMP2, FEN1, DAZAP1, GTPBP4, MYOF, PUF60, RBM8A, STRBP, PSMC2, LGALS3, CFAP20, WDR18, RMDN3, PSMD3, LGALS1, PALLD, PCBP2, HNRNPH3, NDUFS3, MYCBP, PAXX, GTF2H4, SRRM1, CBX1, CAV2, API5, ACLY, SRSF7, RPS4Y1, HNRNPA0, PPIL3, RBM27, HSP90B1, SRSF2, SEPTIN7, APLP2, SRP54, COPE, PYM1, NUP85, FUBP3, S100A11, UFL1, TRAP1, ACOT13, AHNAK, TNIK, H1-0, PDS5A, PLRG1, ZC3HAV1, HSP90AA1, SF3A3, RCL1, DDB2, TMA16, TRA2A, DHX15, PFN1, UBE2D2, MATR3, OLA1, RPA2, RPN2, FRG1, RACK1, LSM8, RCC1, HSPA9, PRPF8, ATP5F1B, PSIP1, LSM6, MX2, STOML2, METAP1, LMNB2, NUP210, RBM25, ACTN4, HADH, DHX9, IGF2BP1, CIRBP, LMNB1, UBA52, DERA, GTF2F2, ECPAS, CFL2, RPL9, PSME2, NUP205, DPY19L1, MAK16, LUC7L3, RFC2, POLR2E, PSMB6, RPA3, NUP98, HCLS1, RPS27, RPL35, DDX18, MDH2, EXOSC6, HSP90AB1, CSNK2A1, EEF1A1, LSM2, RBMX, PSMA4, MANF, HNRNPK, SLIRP, PLCB3, CNOT9, TFAM, GPX4, SRSF5, RBBP4, CCT8, DHRS4, SRSF3, PSMB3, KPNA1, ZC3H15, NPM1, IARS1, NELFCD, EEF1E1, PPIG, BCAS2, PSMD8, NDUFB4, SRSF1, HSPA6, JAK1, H2AZ2, S100A9, BRIX1, RPS15, PSMC6, U2SURP, TBPL2, HDAC2, SKP1, RAB2A, NHP2, DDX50, PSMC3, SNRPA, HNRNPA1, NOP2, DNASE1L1, PSMD14, EHD2, NUP58, UBAP2L, NPEPL1, RPS3A, BCLAF1, CNOT7, PSMB8, WDR11, NUP133, ELOC, PSMA6, DDX51, EIF3A, TXNL4A, NAP1L1, VCP, SRP68, EIF3L, RAC2, SNRPD2, CFL1, RUVBL1, PDCD5, HMGN1, GTF2E2, EEF2, NAT10, ZYX, IGF2BP2, NMI, RPL34, HP1BP3, WBP11, RPS18, MSN, CTNNBL1, RBM28, PRDX4, GNAI2, HNRNPDL, HNRNPAB, CCAR1, SF3A1, ANP32B, CPSF2, CYCS, CCNH, RPL7, DDX21, PSMD7, TRIM28, H1-2, TIMM13, TPI1, GGH, TJP1, PABPC1, EIF1, RANGAP1, TUBB2B, CDK2AP1, SUN2, CSNK2A2, LMNA, RPS23, RAD50, HNRNPL, TUBB2A, PSMB2, NOP16, EIF2B5, SNRNP200, P3H4, LSM3, RPP14, NDUFA13, MED30, MTCH2, DDX46, PABPC4, XRCC3, SLC25A1, RPL13, MNAT1, PSMD13, DDX47, NUMA1, LTA4H, MCAM, PHF5A, FLNA, PABPN1, NAP1L4, KPNA2, KNSTRN, PA2G4, ACADVL, PBRM1, MYH9, SRSF10, CS, CHP1, IMP3, HMGB1, FLOT1, RPS27A, PGD, ADRM1, VIRMA, PIR, ATP5PD, EIF2AK2, RPL22, RPL36, RHOC, TRA2B, PRPF3, RPL3, VDAC1, DEK, RPS27L, TOMM40, ISG20, BTF3, DLD, COPS4, PRPF6, SSBP1, PSMA3, YBX1, PRSS23, SF3B2, ILF3, HMGA2, PTPMT1, UBE2I, APRT, CHP2, LARP1, RTRAF, RPL27, MRPL23, RPS7, PTGES3, PPP1R12A, TAF15, CHD8, IFI35, RRP9, UNC45A, ECI2, PDS5B, PSMD6, CSNK2B, SLC25A5, CCAR2, RPP30, KARS1, AIMP1, RARS1, DNAJC17, SLFN5, ANXA1, RPS19BP1, RPS24, MYBBP1A, NONO, CALR, H1-5, POLR1C, RPL13A, PSMA2, NXF1, CMAS, POP4, SH3BGRL2, SF3B3, MVP, YWHAB, PSMB5, DLST, SNAP23, TUBB, ENO1, PCNA, EWSR1, KRR1, RAN, EMC8, PSMA1, XRCC5, DDX24, CSTF2, MYO1C, IGF2BP3, MAGOH, HSPD1, SNRPD1, ADAR, SNRPB2, APEX1, NOP58, PPIB, NACA, GAPDH, NOP10, RSL1D1, HNRNPA3, HDLBP, PSMD11, SF3A2, KPNA3, CAVIN1, PDIA3, TUBB3, NUP188, EHD3, CTNND1, PPIL1, SUMO2, RPS6, DECR1, DMD, PRPF19, COMMD9, RPL4, TARDBP, GOLGA4, EXOSC10, TJP2, SF3B4, HSPA1L, CDK13, SBDS, SRSF9, FXR1, FABP5, DDX52, MRPS14, RPL18, NCBP2, MRPL40, NME1, FKBP3, LOXL2, GEMIN5, SYNCRIP, ANXA5, RPL7A, COPS7A, EIF3K, DDB1, JUP, PSMD2, IFI16, EXOSC3, PRMT1, UCHL1, PHF6, CAMK2D, SUPT6H, PHB1, PSMD12, TPR, LRPPRC, PARP9, RALYL, CTBP1, DDX3X, SNRNP35, EIF3B, DNAJA2, HNRNPC, SF3B5, PML, NUDT21, NIP7, KPNA4, MRTO4, ATP5PB, ALDOA, CBX3, DNAJC8, DKC1, EEF1D, PSMC5, NUP107, MRPS23, SNRPG, HNRNPH1, PDLIM7, PSMC1, WDR5, HNRNPD, RALY, HSPA8, CCT5, RPL11, EPB41L2, PKM, RPL5, XRCC6, ABCF1, NUP214, H2AC1, RBM4, RPSA, CDC5L, GSTP1, ILK, PRDX1, PCBP3, MAD1L1, CTSB, SRSF11, EIF5A, TOP2B, CTNNB1, DIS3, SNRPE, PPIH, SF3B6, SNRPD3, NUP62, FUS, RPL30, EHD4, PCBP1, MRGBP, SPTBN1, EXOSC4, MPHOSPH6, RPS14, CLIC2, GNAI1, PAK1IP1, CNOT12, GTF2H1, GTF3C4, EEF1G, TRIM25, YLPM1, POP7, TPT1, SF1, MTREX, SERPINB3, SRRT, SNX18, CDC73, DDX23, PRPF4, SPATS2L, CUL4A, MCM7, ATP5PO, IMPDH2, PRKCA, ACTB, KPNB1, RBM39, EIF3E, PTBP1, GAR1, ACTL6A, TBL3, RPL17, HNRNPH2, U2AF2, RPLP0, PSMA5, SKIC8, CSTA, SND1, SLC25A6, BUB3, NUP88, RAC1, MTDH, LSM4, DDX39B, YBX3, CTSA, COMMD4, STIP1, EXOSC2, FBL, RCC2, S100A13, CHID1, HNRNPU, BRMS1, CSTF1, SET, ILF2, SERBP1, PSMB4, SIPA1, G3BP1, EFTUD2, SF3B1, PICALM, RPP40, PSMC4, DHX36, DNM2, MPG, ANP32A, TUBA3E, CSTF3, MED11, PTBP2, SRP19

Column: pone.0179065.s001.xls-EXT-SYMBOL
Genes (604): PCBP1, PFKP, HLA-A, MEGF8, HEBP1, PSMB3, CALR, OAF, TUBA4A, UBE2D2, RPL7, SERPINB8, CXCL8, CLSTN1, MYL12A, ALDH16A1, RPL10A, ARF1, HNRNPL, EFEMP1, CTSA, CS, CCN2, PRCP, HSPA5, RPL27, CCT8, SNRPE, SPARC, DKK3, DCD, AKR1B1, LAP3, IGFBP6, TPM4, LAMTOR3, JUP, YWHAB, NID1, RAN, MARCKS, LDHA, TLN1, B4GAT1, AHNAK, CBR3, VWF, RPL5, SERPINH1, DPP7, TPI1, CRYZ, RPL11, SPTBN1, CCT6A, LYPLAL1, PRPH, PEBP1, GART, MTPN, GNPDA1, EEF1A1, AXL, TXNRD1, RPS15A, BLMH, ISOC1, S100A13, RPLP1, SH3BGRL3, RPS11, RAC1, NUCB1, HSPG2, FH, PTGES3, DPYSL2, RPL30, RAP1A, CLTC, EIF5A, LAMC1, LDHB, EIF6, RPS9, SPOCK1, ACTR3, PSME1, DCTD, RPS13, ENO1, CSF2, AK1, RPLP0, TPP1, RPS4X, ARF5, COL1A2, COL5A2, TUBB4A, HSPD1, HNRNPDL, CSRP1, CPPED1, UBE2N, CNDP2, SGSH, TXNL1, PTBP1, LAMA4, TWSG1, DDAH1, GC, AFP, UBE2K, TIMP2, TUBB3, MYOF, COTL1, RAB2B, SERPINA7, IGFBP7, NME1, ARPC1B, CAPZA2, TUBB2A, RPS10, HSPA4, PHGDH, VCL, TPM3, UBA1, HNRNPD, IDH2, SH3GL2, WFDC5, RPL7A, UBA52, RDX, PTX3, SSBP1, ADAM10, CD109, RPS25, RAB1A, NAGA, ENO3, PPT1, UBE2V2, RNASE1, CXCL10, ERP29, BGN, CTSB, GRN, RAB5C, PLEC, DUT, PRSS23, CXCL3, TXNDC17, RPS27A, ACAT1, SH3BGRL2, DAG1, TUBA1B, LTF, H2BC5, COL4A2, NAGK, GBE1, CALU, PRDX3, BASP1, GAPDH, CD44, CYTL1, EIF3K, FN1, EZR, RPS3, PTGR1, UCHL1, PGD, HSP90AA1, BMP1, YWHAH, ALDOA, HNRNPA2B1, PCNA, RAB1B, PRDX2, IMPA1, DES, AHCY, KCTD12, ECI1, PRDX4, GGCT, UBE2L3, HSP90AB1, RPLP2, PGK1, LGALS1, CFH, HSPE1, PLOD2, OSTF1, VAT1, SRI, P4HB, LXN, SPTAN1, SERPINC1, IL33R, MSN, PSME2, DUSP3, TIMP1, HHIP, TXNDC5, CCN1, C1QTNF5, PPP2R1A, ICAM2, RAB6A, H2AC1, GSR, ACTN1, CST1, TUBA1A, FLNA, ARPC3, PDIA6, AHSA1, B2M, BLVRA, H2AZ2, AKR1E2, CLIC1, NAA50, HNRNPA1, CD59, HPRT1, MGP, ADSS2, TFPI, RNF149, PSMA6, RPL23, AK2, GSTP1, RBMX, ACP1, LOXL2, NAMPT, MIF, DDT, MFAP2, CSTB, FKBP2, GLOD4, MCAM, APRT, NAPA, YWHAG, RPL31, ACTB, PFAS, SUB1, HEXB, RAB11A, PCBP2, RPS19, PCMT1, IQGAP1, TKT, CTSZ, RNH1, IDH1, CXCL6, UFC1, RAB2A, DYNLRB2, PDCD5, RPS2, EEF2, ACTR1A, POSTN, PSMB4, QSOX1, BLVRB, SERPINB9, NAGLU, ACTG1, TGM2, PSMB7, MAT2B, PAFAH1B2, DDB1, HSP90B1, S100A10, S100A11, PAICS, PLOD1, RPL22, HNRNPC, PFN2, GNS, PSMB9, LMAN2, XYLB, CLIC4, NPEPPS, EEF1G, PPIA, HSPA6, HSPA1L, HEXA, S100A16, PLAT, CACYBP, CCT7, PPP1CA, RAB8B, RPS14, VIM, PGAM1, PDIA3, HSPA8, CXCL2, ADAM9, YWHAE, ANXA1, RAB15, ICAM1, S100A6, APP, PNP, FAM3C, GPI, CFL2, TBCA, RPS3A, PXDN, NUCB2, ARPC2, PARK7, RAB8A, CAPZB, TCN2, ARPC4, CDC42, FSCN1, TUBB4B, SIAE, MMP2, GLO1, ARPC5, HPCAL1, IGFBP4, MDK, PCBD1, GRB2, MYH9, ARHGDIA, CSF3, LTA4H, PSMA7, DDAH2, CSF1, LAMB1, ATP6AP2, RPSA, SDC4, RPS16, HSPB1, GANAB, ANPEP, MDH2, RAC2, CLU, PGAM2, PSMB2, LYPLA1, FTH1, RHOA, CTSL, MMRN1, PRDX1, RPS28, LGALS3, PAFAH1B3, BANF1, ARHGDIB, PLOD3, AEBP1, G6PD, TWF2, SRPX2, SRGN, PLBD2, DSTN, PPIC, CAPZA1, ACYP1, PSMB6, VCAM1, PPA1, CAP1, ARF4, LTBP2, MMP1, EIF2S1, EFNA1, TPT1, PA2G4, FABP5, NRP1, EHD2, SDF4, CBR1, IGFBP2, LAMP2, GM2A, LGMN, GDI2, YWHAQ, PSMA1, SFN, ESD, NUTF2, PPP1CB, CUL4B, RAB35, RPS17, STMN1, OTUB1, GDF15, CNN2, MYDGF, TGFBI, PGLS, RPL23A, HNRNPK, RPL15, TINAGL1, SH3BGRL, H2AC7, ISG15, THBS1, CLIC5, CRK, PIP, RPL12, SNRPD3, ACTR1B, RAB11B, PARP4, HINT1, UCHL3, MOB1B, RPS8, UBE2M, VCP, CLTCL1, VNN1, PGF, SOD1, CFB, FBN1, NIBAN2, ECHS1, PSMA2, CCL14, COL18A1, PSMA5, CTSC, SOD2, PFN1, ANXA2, PSMA3, YWHAZ, PSMA4, MYL6, NPC2, TP53I3, NEDD8, NUDT5, PSAP, CTSS, LYZ, CMPK1, PSMD13, TAGLN2, COL1A1, NRCAM, GAA, IL6, CCT5, GSTO1, APLP2, TXN, RPL24, PFDN2, ABHD14B, PROCR, CCT3, TUBB, GNG12, FLNB, FSTL1, RPL34, KPNB1, MTAP, MANF, INA, GLRX, MMP10, RAB7A, PKM, ANXA5, ACE, SERPINI2, ENO2, CDC37, CTSD, FASN, FBLN1, OLA1, RSU1, SERPINE1, ESAM, FKBP1A, ANXA3, RACK1, CFL1, ADAM15, PRDX6, COL5A1, BTD, CST3, ACTR2, NAPB, TALDO1, NAXE, DBI, KPNA4, DSCAM, PGAM4, JAG1, COL4A1, ACTN2, EIF2S3, RPL14, WARS1, PSMB8, RBP4, RPS5, CLEC3B, GOT2, MYH14, EIF4A1, HEBP2, ANP32B, CUTA, PGM2, MDH1, DUSP23, ACTA1, PCBP3, PPIB, CCT2, RPS18, WDR1, CAPNS1, ARF3, GSN, HTRA1, PHPT1, ALDOC, RPS20, FTL, GOT1, AIMP1, PSMB1, PRDX5, ALDH1A1, SERPINB1, AKR1A1, PPIL1, ACTBL2, PSMB5, LAMTOR1, LAMP1, ACTN4, SERPINB6, RPS7, GGH, RAB10, TARS1, TUBB6, VPS29, CXCL1

Column: pone.0179065.s003.xls-GO_0001525_angiogenesis-Unnamed_1; pone.0179065.s003.xls-GO_0001525_angiogenesis-Unnamed_5; pone.0179065.s003.xls-GO_0001525_angiogenesis-Unnamed_9
Caption: a module if it was either explicitly or implicitly annotated with the respective GO-term (**S3 Table**)  Normalized modular connectivities for selected GO-terms.Summarized modular connectivities of modules angiogenesis, cytokine production and inflammatory response.(XLS)  Click here for additional data file
Genes (39): MMP2, COL18A1, AIMP1, HSPG2, DDAH1, RHOA, NRP1, CCN2, CXCL8, PGF, SPARC, NRCAM, THBS1, JAG1, EFNA1, CDC42, COL4A2, MYH9, IL6, ADAM15, ANXA2, COL4A1, CLIC4, TGFBI, GPI, MCAM, ANPEP, CCN1, RNH1, SERPINE1, PRCP, FN1, SRPX2, HSPB1, CXCL10, WARS1, MYDGF, ANXA3, LOXL2

Column: pone.0179065.s003.xls-GO_0001816_cytokine_production-Unnamed_1; pone.0179065.s003.xls-GO_0001816_cytokine_production-Unnamed_5; pone.0179065.s003.xls-GO_0001816_cytokine_production-Unnamed_9
Genes (34): THBS1, HSPB1, PCBP2, IQGAP1, B2M, ISG15, SERPINE1, ANXA1, FN1, NUTF2, CSF2, HSPD1, SRGN, SOD1, IL33R, UBA52, RPS27A, SPTBN1, GSTP1, S100A13, PNP, MIF, CLU, ATP6AP2, FBLN1, HLA-A, POSTN, LTF, IL6, EZR, RAC1, RAB1A, AXL, PARK7

Column: pone.0179065.s003.xls-GO_0006954_inflammatory_response-Unnamed_1; pone.0179065.s003.xls-GO_0006954_inflammatory_response-Unnamed_5; pone.0179065.s003.xls-GO_0006954_inflammatory_response-Unnamed_9
Genes (43): MIF, CXCL3, CSF1, ICAM1, PRDX5, VNN1, IGFBP4, LXN, GSTP1, CCL14, AXL, CXCL10, RAC1, AIMP1, IL6, RPS19, CFB, CXCL6, HNRNPK, CD59, PSMB4, CXCL8, AHCY, PRCP, SERPINC1, HSPD1, CXCL1, PTX3, LYZ, VCAM1, PARK7, PSMA6, CTSS, ANXA1, CXCL2, THBS1, CD44, FN1, CFH, IL33R, LTA4H, PARP4, SERPINE1
